Paper: PMC12666708
Source: Rummagene, which extracts columns of genes from supplementary tables. Genes are given as human symbols even where the study used another organism, and not in the table's order.

Column: mmc1.docx-0-Genes
Genes (7): CD86, COL1A1, IL6, COL3A1, IL10, GAPDH, VEGFA
